Paper: PMC11472650
Source: Rummagene, which extracts columns of genes from supplementary tables. Genes are given as human symbols even where the study used another organism, and not in the table's order.

Column: JCMM-28-e70020-s001.docx-0-Gene
Genes (7): GAPDH GYS1 LRPPRC MYH9 NUBPL SLC2A1 SLC7A11
